Source: Rummagene, which extracts columns of genes from supplementary tables. Genes are given as human symbols even where the study used another organism, and not in the table's order.

Genes (11): ASPM, CDK5RAP2, CDK6, CEP135, CEP152, CPAP, MCPH1, PHC1, STIL, WDR62, ZNF335
Column: zljm-12-1304505.nxml--Locus
Caption: or in combination with other genetic mutations or MCPH gene modulations, are depicted in **Table 2**  Summary of neurological disease and behavior genes, their location, and associated role with miRNA-1304GABREVPS26ADSELERKMAP3k14ITSN1NF2TTBK1C20orf194DAG1

Genes (8): DAG1, DNAAF9, DSEL, GABRE, ITSN1, NF2, TTBK1, VPS26A
Column: zljm-12-1304505.nxml--Gene

Paper: PMC5418939
